Paper: PMC12749224
Source: Rummagene, which extracts columns of genes from supplementary tables. Genes are given as human symbols even where the study used another organism, and not in the table's order.

Column: 42003_2025_9235_MOESM2_ESM.xlsx-NOR_CE-Control
Genes (8): C2, C7, C6, C12orf57, C9, C3, C5, C4A

Column: 42003_2025_9235_MOESM2_ESM.xlsx-NOR_MF-EtOH_Faecali
Genes (8): F9, F7, F3, F2, F5, F10, F8, ATP5PF
